Paper: PMC4791243
Source: Rummagene, which extracts columns of genes from supplementary tables. Genes are given as human symbols even where the study used another organism, and not in the table's order.

Column: oncotarget-06-43452-s006.xlsx-Supplementary_table_S5-Supplementary_table_S5_Differentially_expressed_genes_in_TP53_mutant_versus_TP53_wild_type_cell_lines
Caption: be altered in p53 mutant cell lines as compared to p53 wild type ones (**Supplementary Table 5**)
Genes (211): A2M ACTG2 ACTL8 ADAMTS14 ADCY2 ADGRB1 ADORA2B ADPRHL1 AHNAK2 AHSG ANK1 ANKRD2 ANOS1 APOL4 AQP4 ARHGEF17 ARMCX2 ARMCX5 ARSI ATP2B3 ATP6V0D2 B3GALT5 B3GNT9 BCAS1 BDH1 BLK BOK C7orf57 CA2 CA6 CACNA1A CACNB4 CALB1 CAPN8 CD6 CDC42EP1 CDH1 CDH13 CDH23 CDH3 CEND1 CGB8 CHIT1 CLMP CLYBL CMKLR2 CRIP2 CSF2RB CTSC CXCL8 CYB5A CYBA CYP4B1 CYP4F2 CYTL1 DCX DIRAS2 DKK3 DLGAP2 DPF3 DPP6 DSCAML1 EBF2 EDN2 EPHA10 EPHA7 EPHX2 ERG FCGR1A FDXR FEZF1 FIGNL1 FILIP1L FLI1 FMOD FN1 FNDC10 FOXF2 FOXP2 FRMD7 FUT9 FXYD6 GABBR2 GGT7 GPIHBP1 GPRC5A GPX3 GRID1 GRIK1 HK2 HMSD HOXB13 HOXB2 HRK IGFL2 INPP5D IRF8 IRX3 ITM2A KCNG3 KCNJ5 KCNJ6 KCNJ8 KCNN2 KRT18 KRT4 KRT5 LAMB1 LCN1 LEFTY1 LEFTY2 LGR6 LONRF3 LRRN1 MAB21L2 MAGEA12 MAGEE1 MAP1LC3C MFAP5 MID2 MRGPRF MSLN MYD88 MYL2 MZB1 NAT16 NCAM1 NCS1 NECTIN4 NID1 NKX2-5 NTF3 NTS OLFM4 OTOF OTOP1 OTOS PALMD PAPSS2 PARVG PAWR PAX7 PCDH19 PCDH8 PDGFD PDLIM2 PDPN PFKM PIK3C2G PKD2L1 PKP1 PLAU PLD5 PLEKHG4B PLXDC2 PLXNA4 PMAIP1 POU2AF1 PRKG1 PRSS3 PTPRJ PXDN RAI2 RAPGEF5 RASSF9 RCAN2 RCSD1 RFX4 RGL3 RGS6 RGS8 RIMS2 RUNX1T1 S1PR5 SBSN SERPINI2 SEZ6 SFN SFRP1 SHANK2 SHISA9 SLC13A2 SLC16A3 SLC34A2 SLC38A1 SLC8A3 SLITRK5 SPMIP5 SPMIP8 STC1 STK32B TBX3 TBX5 TCEAL7 TCERG1L TEK TESC THRB TINAGL1 TKTL2 TMEM168 TOGARAM2 TUSC3 TWIST2 UBE2QL1 UGT1A7 VSTM4 ZNF469 ZNF536 ZNF544 ZNF879

Column: oncotarget-06-43452-s008.xlsx-FusionMap-Unnamed_9
Caption: events were detected using three different tools: FusionMap [63], TopHat-Fusion [64] and PRADA [65] (**Supplementary Table 7**)
Genes (108): ANAPC15 ARHGEF10L ARL6IP1 C19orf25 CADM4 CCDC142 CENPB CHCHD10 CHERP CIRBP CKLF CLDND2 CLIP2 CLN6 CLN8 CNRIP1 COL7A1 COMMD1 CTSD DCUN1D2 DHRS1 DPAGT1 DPM2 EEF1AKMT2 EEF1D ETV2 FAM89B FARSB FLNC FRA10AC1 FTO GBP7 GET1 GFOD1 HARS2 HEPHL1 HOXB4 HOXC10 HTR6 IL6ST INTS4 IPO11 KLHDC4 KRT5 LAMB1 LARS2 LIX1L LMCD1 MAFG MAG MAPK7 MBD1 MCM8 MCTS2 MED22 MFGE8 MRPS10 MRPS2 MTAP MTCP1 MTG1 NF1 NHSL3 NOP9 NUP93 NXF1 OOSP2 OSGIN1 PAGR1 PANX2 PDE4DIP PLBD1 PLEKHO2 POLA2 PPP3R1 PTDSS2 RASA4 RNF157 RPL31 RRM2 S100A3 SLC39A1 SLC5A3 SMG5 SNU13 SOCS5 SQSTM1 SRP9 ST6GALNAC4 STX17 SUGT1 TAGLN2 TIMM23 TM4SF19 TMEM256 TNS3 TPD52 TRADD TRIM61 UBA2 UQCRQ USP4 VAPA VASN VPS45 WDR5B ZNF212 ZNF782

Column: oncotarget-06-43452-s008.xlsx-FusionMap-Unnamed_13
Caption: events were detected using three different tools: FusionMap [63], TopHat-Fusion [64] and PRADA [65] (**Supplementary Table 7**)
Genes (102): ACTL8 ADPRHL1 AK4 ANKDD1A ARHGEF10 ATP6V1F B3GNT2 B3GNT9 C3orf62 CALML4 CD22 CDC42EP2 CDC45 CFAP45 CFAP53 CMC4 CMTM1 COX6B1 CRLS1 CRTC2 CSNK1G2 CYB561D1 CYB5B DNAAF10 DPYSL3 DYNLT2B EHBP1L1 EPHX1 ETFB FAM174C FAM53B FARSB FASTKD4 FOXJ1 GBP4 GFOD1 GUCA1B H2AX HAPLN3 HM13 HOXB3 HOXC4 INVS KCTD7 LAMTOR1 LEAP2 LIMD1 LLPH LRRC70 MIX23 MRPL53 MRPS28 MRPS6 MS4A3 MVP NAPRT NCOR1 NECAB2 NOL6 NR4A3 NUDT15 PANX1 PAQR6 PFKP PI4KA PIP5KL1 PLEKHO1 PPP3R1 PRODH2 PSMC5 PTK2 RAB20 RABGGTA RANBP10 RASA4 RBFOX1 RBM8A RNF112 RNF215 RPL14 RPL8 RPS15A RPS19 RRM2 S100A4 SH3BGR SIRT7 SMARCD2 SQSTM1 ST6GALNAC6 SURF6 TM7SF2 TMEM223 TRIM61 UCN2 VPREB3 VPS13C WTIP ZMAT2 ZNF428 ZNF510 ZNF783

Column: oncotarget-06-43452-s008.xlsx-TophatFusion-left_Gene
Caption: events were detected using three different tools: FusionMap [63], TopHat-Fusion [64] and PRADA [65] (**Supplementary Table 7**)
Genes (115): ABLIM1 ACTG1 ACTN1 ADAMTSL1 AHRR ALG3 AP2A1 AP2A2 APOL1 APOL2 ARL2BP ARL8B ASNS AXDND1 B4GALT1 BLOC1S2 BLOC1S6 C19orf25 CCDC32 CDH12 CDK12 CDV3 CHCHD10 CHMP5 CLPX COA5 DDA1 DDX3Y DISC1 DSN1 EIF3H FAM204A FAM78B FBRS FBXL13 FBXO6 FHOD3 FKBP8 FOXRED2 FRA10AC1 FTO GNAQ GRID2 HACD2 HLA-A HLA-E HS3ST3A1 KDM6A LMTK2 LTV1 MAPK12 MATR3 ME3 MEAF6 MRPS6 MSANTD3 MTAP MTCH1 MYLK NEBL NME4 NOTCH2 NR6A1 NUP93 OPCML OR51B5 PALB2 PALLD PCDHA3 PHAF1 PIK3C2G PLD5 PPIE PPIL6 PRDX5 PTDSS2 PTEN PUS1 RAB11FIP3 RABEP2 RALYL RAMP3 RANBP1 RBMS1 RERG RFX2 RIT1 RNF157 RNF6 RRBP1 RWDD1 SOCS5 SP100 SRM ST3GAL6 STAT5A STX17 SUPT3H TLE2 TMCC1 TNFRSF10A TNFRSF10B TNS3 TRMT11 TSR1 TUBE1 UBIAD1 UBXN2A ULK1 UNKL WDR12 ZCCHC14 ZMIZ2 ZNF385B ZNF746

Column: oncotarget-06-43452-s008.xlsx-TophatFusion-right_gene
Caption: events were detected using three different tools: FusionMap [63], TopHat-Fusion [64] and PRADA [65] (**Supplementary Table 7**)
Genes (110): ACTN4 AP1S2 AP2A1 AP2A2 APOL1 APOL2 AQP3 ASH1L ATG4C ATXN2L BCL2L12 CA6 CBFB CBR4 CBX3 CCDC146 CHMP5 COL12A1 CSNK1G2 CYB5B DAB1 DCBLD2 DDX3X DHX29 DICER1 DPEP1 ERRFI1 FASTKD4 FBRS FBXO44 FOXJ1 FOXK2 FOXO1 FOXP1 GARNL3 GSG1L HBG2 HLA-B HLA-E HNRNPK HS3ST3B1 INVS IRAK3 ITGB4 KANSL1 KIF18B KSR1 MANBA MAPK11 MEF2A MRPL36 MRPL48 MTCL2 MYH9 MYOF NEBL NICN1 NPTN NR4A3 NTM PARP16 PCDHA9 PCNX2 PDE4DIP PGGT1B PKM PLEKHA5 PPP1R12B PPP1R12C PRODH2 PRPSAP2 PRSS23 PSMC5 PTGES3L-AARSD1 PTPRO RAB20 RACK1 RANBP17 RBFOX1 RPL11 RUNX2 SAFB SHCBP1 SLC7A5 SMARCD2 SMPD2 SMURF2 SP140L STAT5B STAU2 SYPL1 SYTL5 TBC1D5 TENM3 TEX101 TIMM17B TLE5 TMEM63C TNFRSF10A TNFRSF10B TNS3 TXNL4A ULK1 UTP23 UTY VPS13B YPEL3 ZMIZ1 ZNF37A ZNF559-ZNF177

Column: oncotarget-06-43452-s008.xlsx-PRADA-Gene_A
Caption: events were detected using three different tools: FusionMap [63], TopHat-Fusion [64] and PRADA [65] (**Supplementary Table 7**)
Genes (19): ACTB AKR1C2 C19orf25 CDK12 DDA1 DHX38 DSN1 FAHD2A GTF3C1 HACD2 MOSPD2 NR6A1 NUP93 PHAF1 PPP1R13L PTDSS2 STX17 TNS3 VWC2

Column: oncotarget-06-43452-s008.xlsx-PRADA-Gene_B
Caption: events were detected using three different tools: FusionMap [63], TopHat-Fusion [64] and PRADA [65] (**Supplementary Table 7**)
Genes (20): ACTG1 AKR1C1 AMPD1 AQP3 CBFB CSNK1G2 CYB5B DCTPP1 FAHD2B FASTKD4 FOXP1 KIF18B MTCL2 NR4A3 RAB20 REPS2 SAFB TNS3 TRIM16 ZNF541

Column: oncotarget-06-43452-s004.xlsx-Figure3A-Supplementary_table_S3_Indels_and_cancer_specific_SNVs_in_figure_3A
Caption: concordance of 65.6%, and the rest 11 mutations were found novel from WES data (**Supplementary Table S3**)
Genes (36): ABCB1 ABCC9 ADAM29 ATRX BCOR CDH18 COL1A2 COL6A3 DRD5 EGFR FAT2 GABRA6 HCN1 IDH1 KEL LRP2 LZTR1 NF1 NLRP5 NOS1 PDGFRA PIK3CA PIK3R1 PKHD1 PTEN RB1 RIMS2 SCN9A SEMA3C SEMG1 SPTA1 STAG2 SYNE1 TCHH TP53 TRPA1

Column: oncotarget-06-43452-s004.xlsx-Figure3B-Supplementary_table_S3_Indels_and_cancer_specific_SNVs_in_figure_3B
Caption: concordance of 65.6%, and the rest 11 mutations were found novel from WES data (**Supplementary Table S3**)
Genes (32): ARID1A ATRX BAP1 BMI1 CREBBP EHMT2 EZH2 HDAC2 HDAC9 HLTF IDH1 KDM1B KDM2B KDM4D KDM5A KDM5B KDM5C KDM6A KDM6B KMT2A KMT2C MYSM1 SETD1A SETD2 SMARCA2 SMARCA5 SMARCAL1 SMARCC2 SRCAP TEP1 TERT TET2

Column: oncotarget-06-43452-s004.xlsx-Figure4-Supplementary_table_S3_Indels_and_cancer_specific_SNVs_in_figure_4
Caption: concordance of 65.6%, and the rest 11 mutations were found novel from WES data (**Supplementary Table S3**)
Genes (59): APEX2 ATM ATR ATRX BLM BRCA1 BRCA2 CDK7 CHEK1 CHEK2 DDB1 FANCB FANCC FANCD2 FANCM GTF2H1 GTF2H3 GTF2H4 MBD4 MDC1 MGMT MLH3 MPG MRE11 MSH4 MSH5 MSH6 NEIL2 NEIL3 OGG1 PER1 PMS1 PMS2 POLA2 POLB POLD1 POLE POLL POLQ RAD21 RAD23B RAD50 RAD54B RAD54L RAD9A RAD9B RECQL4 RECQL5 RNF168 RNF8 RPA2 RPA4 SHPRH SPO11 TDG TP53 TREX2 WRN XRCC1
